Paper: PMC11971273
Source: Rummagene, which extracts columns of genes from supplementary tables. Genes are given as human symbols even where the study used another organism, and not in the table's order.

Column: 41467_2025_58373_MOESM1_ESM.pdf-0-Unnamed_3
Genes (15): FAU, RPS15, RPS16, RPS17, RPS18, RPS19, RPS20, RPS21, RPS23, RPS24, RPS25, RPS26, RPS27, RPS28, RPS29
